Paper: PMC7985621 (part 1 of 3)
Gene lists read by software from the paper's tables and supplementary files (Rummagene). Names were converted to human gene symbols, whatever the organism studied; row order is not kept.

Column: mmc2.xlsx-TB1_versus_Negative-Unnamed_1
Caption: Supplementary file 2SDE transcripts TB1 vs negative tube, TB2 vs negative tube at V1, in IGRA+
Genes (2458): ULK2, RASA4, BACH1, ALAS1, PKIA, KIAA1143, DAPP1, TNFSF13B, CSF2RB, TMC4, RGL4, EIF4G3, TUBA1B, PHKA2, HNRNPR, MTERF4, HINT1, IL27, MT-CYB, SKAP2, WDR33, CACNA1A, ZNF429, SIRT7, FBXO2, IFIT5, PSIP1, MTREX, NSUN7, NFKBIZ, SAMD4A, NOTCH2, TAPBP, JUNB, FBXL17, SH3BGRL, ANXA11, VPS37C, SUPT6H, P2RY13, TUBGCP3, SPAST, APOL4, ZBTB3, PANK2, CACNB4, SUMO2, CEMIP2, PICK1, MYOF, ZFAND5, LIPN, BST2, TRIM56, GATM, APOBEC3A, NDFIP1, ZCCHC17, ZNF621, LONRF1, SLC43A3, CARF, ARL4C, RASA3, HLA-DMB, DHX58, CD52, P2RY1, TMEM116, ABCC1, CRTC1, MTMR4, TSEN2, USP42, DRC8, GON4L, KLHL12, KIZ, DHX36, NLRC5, BORCS5, SYTL3, SP3, UBXN8, TNFRSF12A, ALCAM, APOBEC3G, ABAT, RAB7B, TRIM22, ZNF773, ABHD17B, NLRC3, MAP3K3, STX12, TLR1, PYROXD2, KMT2C, CCDC134, RAMP1, AGRN, PSTPIP2, MRPL45, SLC2A6, RMC1, TCHP, C1R, IL13, EXOC3L4, HCAR1, RFLNB, LILRB1, KPTN, RGPD5, MAD2L2, FOXO1, HMGCR, NAPEPLD, UPP1, PDCL3, RHOA, PIGK, CYP27A1, TMEM229B, SEMA4C, DTNBP1, EIF5A, PHLDA1, TRAPPC5, THBD, S1PR4, GAPT, CASP10, HP1BP3, PRAG1, SOX8, OSBPL11, NCR3LG1, ZBED5, RNF157, GPR183, IRF1, GIMAP1, CMTM1, UBD, RALB, ATXN10, UBE2W, PTGS2, MTMR14, SLPI, SMNDC1, EBI3, SPIN2B, SVIP, CD109, GK3, AKR1A1, MIDN, CEP85L, ZNF234, TVP23C, HLA-DQA1, MAP3K13, CFAP58, STN1, LAMP1, GPR108, ANKRD13A, CLEC4A, ELOC, GFRA2, VIPR1, ST6GAL1, CANX, TPRG1L, EGR3, MRPS9, ARHGAP9, CENPN, PML, SP140, BABAM2, MAP3K12, TRIM8, FBXL13, P2RY14, MEX3D, GRAMD1A, ALDH3A2, TXNRD1, WFDC3, KLF10, SFT2D2, GTPBP4, PRKCZ, KCNJ15, CAMP, TAF9B, ZNF577, PDHB, MIA3, CPNE2, ATP1B3, PSPN, ISG20, FBXL5, ZC3H3, WBP11, ABCG1, KREMEN1, TMEM272, ACYP2, BCAS2, LRIG1, FCGR2B, RAB24, LETMD1, SEC24A, CBFA2T2, KIF22, RNASE1, AEBP2, MAK, SCO2, ARF3, PCSK5, ADGRG1, PELI1, HLA-C, VSIG8, PTPN18, SCRN3, BET1L, PRR5L, GABPB2, DMTF1, FCER1A, TENT5A, TAS2R14, MT1E, IFIT3, GPA33, FEZ1, GSAP, CDC42EP1, H2BC5, TMEM170B, ZNF254, SEC61B, TIMM10, PLAU, BASP1, RBM4B, ESCO1, ARRDC4, NDEL1, PCYT1A, ENDOV, FAM204A, SCARF1, KCNJ2, TMEM176A, NAB1, CNPY3, TBC1D14, NFAM1, NKX3-1, CDK19, CCR2, PSTPIP1, TXNIP, ZNF727, ZNF813, ZNF90, TSHZ1, SH3KBP1, PLCB2, JADE1, KLHL3, CCDC28A, NINJ1, DHRS7, FYTTD1, SRPRB, FNDC3B, RCN1, BDH1, MIS18BP1, ETHE1, CAPNS2, ZNF266, TFE3, CCDC91, FOXO3, ARHGAP31, ZNF253, DRAM2, DPEP2, CYP51A1, NHERF1, NELFE, MX1, CST7, SLC31A1, FAM111A, PSMB9, CHTF18, CD40, NCF1, IFIH1, MUTYH, IDO1, ZCWPW1, SGPP2, EML4, TTC19, CD27, CEP192, ZNF714, SMARCAD1, ORAI3, CXCR1, UBE2S, NAPB, PTTG1, DHX30, CMPK1, TPP2, MT1HL1, ADK, TRAF3IP2, RTN4, TADA3, ZNF93, SDC4, C6orf89, BRD7, MS4A14, ADIPOR1, FFAR3, PPWD1, IGF1, NKIRAS1, SUPT7L, GALNT7, NFKBIA, CFB, TSPAN32, CHAF1A, CASP7, FUT8, SP110, JDP2, NPM1, UBE2D2, PIR, PPP1R12B, EPHA4, GOLM2, TNFAIP8, HSD17B4, SLITRK4, NPEPPS, TNFSF10, PRPF18, ECE1, ADAR, HCK, UBTF, HLA-DQA2, TXN, PARP11, SIRPA, TFEB, RAP2C, TNFRSF8, POGLUT1, TAPT1, HLA-DMA, TBC1D2B, AKAP7, MC1R, SLC16A6, APOL2, GBP7, HPCAL1, STAT1, COQ2, ARHGAP15, PFDN1, ATL2, CD40LG, F13A1, FGD3, IL1A, EXOSC9, PARVB, THAP12, LCLAT1, QPCT, DUSP6, TRAFD1, RAB44, SUSD6, PRDX1, HSDL2, IL17RA, SERPINB9, MSH2, ECRG4, RIMBP3, RRP15, HSPA13, FMO5, PTPRS, MPP1, RELL1, SNX27, TRNT1, OSCAR, GBA1, SH3YL1, MITD1, H1-2, TBC1D1, BRCC3, PRKRIP1, PSMB3, PDXK, TMED7-TICAM2, CST6, ZC3H4, PLXNA1, DHODH, HELB, HIVEP2, PSEN1, SDE2, ORC5, ARHGEF10L, PCBP2, TNFRSF1A, CBX5, UBR4, ZYG11B, KDM6A, DOK3, TNFRSF10C, NR3C1, NR4A3, GPR65, HTRA1, CRISP2, CD302, CCRL2, IFNG, TBC1D2, SLC25A44, CPQ, SLC9A9, PROCR, MGST2, PTPRE, BSPRY, POPDC2, UNC13D, COQ10B, CHRNA10, HNRNPDL, CASP1, CTDSPL2, NAP1L1, KCNAB2, F3, WDR48, FRMD3, HERC1, FKBP1A, ARHGEF18, CFAP92, SNX2, AP4E1, PTPRA, LMO4, FMO4, OGA, ANKS6, USB1, CA4, ZFP36L1, ZNHIT3, EMILIN3, ADSS1, CISH, GFUS, BTG1, STARD10, WIPI1, HOMER3, PDS5B, TMEM184B, CABLES1, PSMA4, TYW1, SETDB2, PIGW, ACD, MSRA, AGTPBP1, MOSPD1, PARP9, ZFYVE19, MFAP1, CFAP410, MATCAP1, OPA3, PGLYRP1, GRINA, ZNHIT6, CAPS, VPS9D1, ZNF721, DNAJC1, RAB18, CYSLTR1, KHDRBS1, MSRB2, PTPN12, RANBP3, TGM3, SLAMF8, ABCC5, VPS11, AGTRAP, MDGA1, CPNE7, NEU1, DDX60, MICB, FAM91A1, PHF2, ANP32B, SLC49A3, AP3D1, IL16, GK, UROC1, MGAT4A, PI3, RIN3, MRPL44, CYTH4, PRXL2B, FMNL3, MICALL2, HP, DCAF13, ARMCX5, ZNF302, ZNF329, TFAM, HS1BP3, TAFA2, RABGAP1L, TNFAIP6, LDLRAD4, SLC45A3, HSD17B11, P2RX7, DPH5, LRPPRC, ZNF10, SAR1A, EPHX2, BDP1, RPL3, TM2D3, SNORC, LLPH, TAMM41, S100A12, SLTM, TMEM205, PSME2, AKAP10, KIF1C, ZNF672, SLF1, RHOQ, DPH3, EIF4G1, RNASE6, SP4, RASSF2, ASCL2, EEF1A1, SLC16A5, ZNF362, SMPD4, RGCC, SHISA5, YJU2, TAF10, IL3RA, STX11, MUC8, MR1, ARHGAP27, RNF130, ZZEF1, TLE4, CD151, PPCDC, MCM8, CMTM2, PHF3, RTCA, STAT5A, TNFSF13, NACC2, TCEAL4, MCTP1, MMP19, TMEM209, EPSTI1, FAM32A, COX8A, TRIM69, UBE2E1, KLHL17, SPG7, LAMB1, RNASEK, FAM117A, SLC38A2, SLC6A4, DYM, ABHD14A, GPR132, MAPK1, EHBP1L1, RPL4, ZNF33B, IPO4, SERPINB1, LXN, PTGDS, LSP1, PHACTR1, RNASET2, IGF2BP3, UIMC1, PXN, FANCM, IFI35, CD47, TANK, TMEM185B, HLX, RBM5, PSEN2, FES, CLMN, CCL3, NR6A1, SARAF, PLIN5, BIRC3, HECTD1, OLA1, IER5, RPS6KA4, HMGB1, HLA-DRB4, ANKH, CYB561D2, LYVE1, HEXIM2, RHOBTB1, CERS6, ST3GAL5, OXCT1, CP, FHIP1B, ZNF99, ZC3H12A, CCNL1, ABTB1, DAPK2, KLHL21, BUB3, FNDC3A, SLC25A45, CLEC2B, GTF2B, ZBED11, MAPK8IP3, STMN3, UBFD1, PRRC1, PTGR3, SPPL2A, SIDT1, LRRK2, LMBRD1, LMTK2, DNAI2, HAL, TGFBI, IFI44L, OAZ2, TICAM1, MUC3A, DDX1, PLIN2, ATP2B4, ADARB2, TUFT1, POMP, HLA-E, GPHA2, SRA1, BOLA2B, FAM174A, FHL3, SLC7A8, EMC9, GART, CCSAP, SMCO4, ABI3BP, PPM1N, RNF141, CRADD, TRIB3, TNIP1, DDIT3, RNPC3, SERINC3, GAB2, OR8B8, CFP, LPP, TSTD3P, MORN3, PAG1, CDC23, C1orf21, ABCF1, PWWP2A, KLF12, TMEM208, ZNF267, SERPINA1, DISC1, DRC4, PDPR, H2BC18, SORT1, ZC3H6, PI4K2B, SPART, ZNF33A, NECAB2, FHDC1, LPCAT2, CKAP4, TMBIM6, RAB37, FBXL3, CHPT1, C1orf174, FAM20A, CHST7, DOCK11, IFI27, MYO1E, TDRD7, SOCS1, COXFA4L3, SMARCE1, PAWR, ITGAV, DDIT4, SNRPG, ECHDC2, MBOAT7, IL32, ANXA3, TG, FAAH2, TGIF1, CFAP70, KLRB1, NARF, POU6F1, DENND2D, KDM7A, FGFBP2, YPEL5, SNX29, NEURL3, ZC3HAV1, ATF2, EBF1, NFU1, TRAF1, FKBP6, TMIGD3, PTBP3, CHD6, PASK, CHMP2A, SEMA4A, THSD1, DECR1, WDR91, FYN, HLA-DQB2, PRKCH, LGALSL, SORL1, ETV6, UTP11, EAPP, ARB2A, MAP2K4, SNTB1, MST1, FAM241A, SLC35E2B, PRG3, NUS1, SH2D2A, COBLL1, ZNF844, PLEK, CHCHD7, PELI2, RGL2, ANAPC13, SIGLEC16, MERTK, CYSTM1, TOP1, LRRC59, SH2D1A, FHAD1, PAFAH2, CISD1, PDSS1, CBX3, ITFG1, RUNX1, SEPHS2, CHUK, PSMB8, ERCC6, B4GALT5, GCOM1, PLGLB1, TNFRSF18, PINK1, PDPK1, CEBPB, ADAM17, FGD4, VPS13B, TIPE2, BACC1, ATP9B, CORO1A, HMG20B, PDE4B, PTPN6, EFCAB13, CFAP36, CPEB2, VWF, FRAT1, GSN, OARD1, RNF181, TOMM40L, RNF19B, NBN, NOL3, SLC50A1, PSMB1, NPL, UBE2E2, ATF3, MYL12A, IRAG2, PACRGL, AGL, EREG, PLEKHM3, RPS23, CASTOR1, COPS5, MRPS35, DIMT1, EIF4E3, H2AC6, MMP24OS, ENTPD1, LIN7A, TNFRSF10D, CDC50A, MCEMP1, PLEKHG3, MDK, MVP, UBR1, BAALC, PRPSAP2, GABPB1, SRMS, MIDEAS, GASK1B, C12orf75, ZNF224, INAFM2, GTF2E1, FCMR, RBM33, PM20D2, PTPN7, SOS2, IFIT2, JMY, SLC24A4, MBIP, KLHL9, GPR107, CCDC14, GPBAR1, GGH, AASDHPPT, CUL4B, CAPN3, OGFR, PLEKHG6, BRCA1, ERI1, BIN2, PAFAH1B2, CTDSP1, ESPL1, CILK1, DEXI, CNEP1R1, SWI5, PLBD1, RNF38, NGLY1, TMEM121B, NFYB, MAPK15, SCIMP, VPS37D, MRFAP1L1, CWC15, GRM1, RHEBL1, BLVRA, RASGRP2, MT-ND6, SNX8, TOR4A, PTAFR, LIMK2, GLUL, CD247, UTP20, EIF4E2, BBS2, LAPTM5, RPL22, BNIP3L, FCER1G, SHISAL2A, PLK3, GPBP1, TAF13, VAMP5, SCAPER, KCNB2, CPAMD8, APBA2, LYRM1, AMPD2, TRMT1, NECTIN2, UBQLN2, BAZ1A, JAK2, CHMP4B, KCNE5, BMP2K, KCNK5, PPP1R8, STAT2, CDKN1B, MEGF9, RLIM, INTS6L, SPOP, ZNF671, DDX20, OCIAD1, TBC1D15, CD38, OPLAH, CBFA2T3, XRCC1, AIFM2, NEMF, EHD1, TGM2, GOPC, ARRDC2, SIVA1, C3orf18, CSF1, KRABD4, GPR18, MIIP, TMEM38B, C6, SDS, SNAPC1, RABEP2, ALDH1A1, SEC14L1, COL5A1, ANXA4, LRRC75A, SLC25A22, SH3BP5L, RIGI, BTF3, TMEM176B, MAN2A2, GOLGA2, ZNF226, MAP3K1, PPP1R14B, STARD8, OMA1, YRDC, DUSP23, HS3ST1, C19orf33, CEP20, H2BC17, CAPZA1, PREX1, PDE2A, CEP170B, IGFLR1, CLIP2, LYAR, CTSS, LAMB3, PTPN22, COX7A2L, RBM34, RSAD2, WTAP, INTS8, TRIM24, PDCD1LG2, MPC2, TXNDC15, STAB1, MYO1F, NABP1, GNG2, EIF3E, SIGLEC14, SECTM1, SLC12A2, H2BC9, SNAP23, ARHGDIB, PTBP2, FDFT1, TMEM14C, GUK1, PBX1, ENTPD4, CBX7, COL16A1, LUC7L2, NPDC1, MBP, LGALS1, SP140L, EPC1, KIAA0040, VIRMA, ZNF529, MAFB, STOM, HIVEP1, STX17, SIN3B, NOG, PBXIP1, DNTTIP1, TYROBP, EDEM1, HK2, ATOSA, PRPS1, MIS12, YEATS2, IL2RA, PYGL, SIPA1L2, SSH2, CSF2, CARD16, ZNF502, RBM26, VAMP3, HNRNPA1, P2RY6, REV3L, KLRG1, RBP7, BMI1, JAK3, PLPP3, MLKL, UBXN11, GPN3, GZF1, ZNF573, IFITM3, APLP2, GTF2IRD2, EEIG1, CEP63, MX2, HMGXB4, AP1AR, ARL2, FAM162A, RAPH1, LBR, VSIG1, BZW1, ZNF503, RTP4, STK3, ARL5B, PTMA, BCL2L12, XRCC4, MTHFD2, GINM1, SLC38A1, IL15RA, ITGAM, CD81, SLC27A3, CIMAP1B, UBR7, IL6ST, NIT1, FCGR1A, NDUFAF1, BRD8, PLOD2, PARN, SUCO, MIA, BTG3, QPRT, TRAF3IP3, KDM4C, C2orf80, VMO1, EMC10, MSL1, PSMA2, GPR84, ARHGAP4, LILRA3, BORCS7, FBXO6, MSR1, MNMIP1, LRG1, FCHO2, FCER2, PEBP1, ACTB, SOD2, BCL2A1, PEX2, EGR2, PLAAT4, ECE2, TP53INP1, TMEM54, RAB6C, VSIR, LAYN, CACFD1, STARD3NL, IFNGR1, P2RY8, PACS1, GIMAP7, SFI1, MSRB1, CXCR2, CBR1, ABL2, CDKN1C, PPP1R17, TCP11L2, PSMB4, HEATR5A, INSL3, CDS1, SZRD1, TNS3, SLC25A28, RAB38, RPL15, PARP10, POLR2G, CCL28, STX7, STXBP5L, GRIPAP1, SLC2A13, IRF5, PPP1R3D, ANKRD33B, TMEM178B, CDCP1, CYBC1, SH3BP2, PIK3AP1, MAP3K2, PARP12, ZMAT1, MOB1A, MOV10, DYNLT3, DSE, BRD1, SIAH2, KMT5B, CNRIP1, MTMR10, GPR162, CLEC4E, EVI2A, NPEPL1, NAE1, NLRC4, JAG1, NUP62, CDKN1A, DTWD2, APOL6, SLC1A7, IL18BP, NFYC, CDA, LILRA4, HAPSTR1, SOS1, TFDP1, WARS1, MMUT, CRYAA, SERPING1, PUS3, ACADSB, EIF6, ZNF705B, EIF2D, SPINT2, UBE4A, SOCS2, BNIP5, JAML, RFC5, ZNF569, SLC25A30, IL31RA, OR52K2, CXCR4, IRS2, TIMP2, CFAP68, CASP4, NMI, SLFN11, MCUR1, VEGFA, CD93, DCAF17, FCGR2C, HMOX1, BLOC1S5, TMEM179B, ALDH5A1, CREB3, CASP5, ETV7, ACTA2, APOL3, PGM1, TRIM21, TMEM154, ARHGEF4, PAIP2, PIM3, KDSR, KRT72, RELT, NPHP3, CD163, CGAS, NR1D2, LILRA1, XAF1, COPZ1, YWHAH, PTGES, CXCL10, TLR4, BMAL2, GBP1, IRF9, SKAP1, FLOT1, RAPGEF2, TLE5, NECAP1, C2CD4B, VMA22, NUBPL, TKTL1, MCM5, CCDC71L, CCL3L3, GGTA1, TMC8, STYX, C12orf42, RNF144B, HAPLN3, ACTN1, MCL1, HM13, SERP2, LYSMD2, OAS3, ZNF786, RBCK1, TPM3, COX17, ZBTB20, MOB3C, SPNS3, PDLIM5, CYBA, CD2, CD9, TMSB10, MGRN1, AIM2, RNF14, SLC30A7, CLEC4D, FAM217B, TTC7A, NUB1, PAAF1, NLRP12, OSBPL8, TBC1D10C, TFEC, SMIM14, SNED1, RCOR3, CD53, ANKHD1-EIF4EBP3, ASPRV1, TENM1, TRAT1, CAPZB, CHP1, MRPL35, BID, SPATC1, NEDD9, MARCKS, PCM1, MFSD1, DRAP1, ISG15, PLEKHB2, GLT8D1, IQSEC1, MTIF2, GNPDA2, DGKD, DTX3L, ABHD5, MYBL1, BCAR3, ANXA7, MRC1, RAB11FIP1, EDN1, SLC35E1, GBP3, TAP2, OSM, CHI3L2, AIG1, MEF2D, TTC5, PTP4A3, CYBB, ADD3, IL15, EPC2, MACROH2A2, CAMK1G, MET, FFAR2, FGL2, GTPBP8, CDK7, PFDN2, RLIG1, MEF2B, CCL19, HGSNAT, C1QTNF12, HERC5, ELF1, UCHL3, CSAD, MTF1, DDX43, TRPV1, GNB4, RBL2, ARHGEF19, USP36, U2AF1, RABEPK, RAB8A, IGBP1, PSMA6, TASOR2, APOBEC3F, ADGRE3, IRF8, HEY1, SLC26A11, TMCC1, POC5, EYA3, TTC27, ZNF655, HSD11B1, PLGRKT, SIPA1L1, FAN1, NUPR2, ORMDL2, PRAM1, ZSWIM4, NIPAL1, TMEM204, FBXL20, DNTTIP2, UFSP2, SBNO2, SGPL1, SRGN, RGS2, GSTK1, AGO4, NUDT16L1, TMEM87A, RNASEH2C, FAM177A1, TAGAP, KLF4, PARP14, ERLIN1, GCNT4, PPP1R3E, DNAJC5B, NANOS3, ING5, RAD21, MPEG1, CTRC, ARLN, CCNDBP1, RHBDF2, BPTF, BEX5, WASHC5, SLC45A4, ATG2A, ZBTB7B, ZFYVE1, DESI1, TNFRSF4, VPS35, FLI1, STAT3, ARFIP1, MKRN2, ANAPC1, APOL1, RHOH, GTF2I, HLA-DPB1, CD69, PPP2R5C, KCNE3, PSMD3, SAPCD2, BTN2A2, ABHD1, YWHAG, ACCS, LY6K, ASB2, HENMT1, C19orf12, SDCBP2, TRMT10B, GSTO1, CEACAM1, INHBA, MINDY2, TNFRSF10A, ATP1B1, P2RY2, ZNF132, SLC16A10, PID1, BNIP3, LOC728392, HLA-DQB1, NUP98, MAP3K11, NIN, HACD2, TMEM126B, ALG1L2, PDK1, IL1R1, MXI1, LPAR1, FERMT3, WDR97, PSENEN, ARHGAP25, SSBP2, PHF14, SRPK2, RXYLT1, HLA-F, NDUFA5, WDR5, KMT2E, NACC1, CXCL9, TPPP, B2M, TALDO1, LEF1, P4HB, MIA2, CUL4A, CDKN2D, HEXB, PPP1R26, CLK4, MYO9B, ANXA1, REPS1, SLC22A23, ARMCX1, COTL1, CLMB, HNRNPA1L2, EPOP, GUSB, HELZ2, FSCN1, ZNF428, PDIA3, ATP2C2, EHD4, NRM, PLEKHB1, KRAS, TET2, GBP2, CSGALNACT1, SCPEP1, FBL, KLHDC2, PIGC, HSPBAP1, NT5DC1, SLC43A2, HIBCH, YPEL3, MAJIN, ZNF236, NECAP2, COL27A1, SLC19A1, ZNF683, CNDP2, RNF149, DRC10, RTF1, ESF1, TMX4, NSA2, HRK, HAAO, CTRL, DDX60L, SULT1A2, BATF3, TJP2, SULF2, DCANP1, RETREG1, ADPGK, NHSL2, LBH, RUBCNL, SLC35A5, ALG5, PABIR3, BICRAL, MAP3K5, RMI2, LLGL2, TMEM60, ZNF776, TMT1A, UBE2B, USP49, LTBR, PLB1, USP15, ACACB, PLAGL2, HNRNPH3, TFF3, AKR7A2, ZNF658, PTTG2, PACSIN2, C5orf15, CSF3R, SPR, SDHAF3, IFI6, CFLAR, SLAMF7, RBBP4, ANKRD22, FBXO33, GIMAP4, AGPAT3, CTNNBIP1, APBB1IP, ZNF14, C14orf132, ALB, CYB5A, HPS3, EMB, COX7B, CXCL11, CFAP97, PPIP5K2, SLAMF9, BATF2, GNS, MED4, SLC71A2, TMEM120A, ZFP62, CAMK2G, ZNF675, LARP1, VPS8, LAMP5, ZBTB22, TMEM88, FCRL6, NDUFV2, TNFRSF9, VWDE, PLCG2, CLCN5, ZBP1, NFKBIE, RALGAPB, ZNF345, PIGA, POLL, ZNF614, C1RL, SLC49A4, EIF2AK2, SLC37A2, SPON1, SLC22A4, TFPT, ZNFX1, B3GNT5, FBXL4, CYP4F3, CD28, GCSAM, NFKB2, IRF7, FAM222B, PTPN1, PNPLA1, SLC2A1, SESN3, SNX10, PECAM1, FRY, LAX1, C9orf72, DOCK5, NRG1, C9orf152, APTX, HLA-DRB3, GABARAPL1, THBS1, DIS3L, MYL12B, C11orf58, ZNRD2, FANCD2, PSMA1, TUBB, TOR1B, GALNT1, GLS, STK11IP, OAS2, WDR55, COLQ, MAST3, KLHDC4, APBB3, LY6E, ZFP36, RHPN2, HPN, CXCL1, PRRG4, RHOU, TMEM200C, ACKR3, SLC34A1, NFXL1, DRAM1, RAB31, ICAM1, ZDHHC5, TREX1, C1orf122, CHN1, METTL16, AIMP1, HMGB2, ALPK1, TACC3, VPS13C, TOR1AIP2, DBT, RASSF3, PDXDC1, BTNL8, LMTK1, SPOCK2, CAPG, ARL2BP, BKGD, RAB27A, IRAK3, PPTC7, SAMD9L, PDE3B, SGK1, VPS18, FLT1, AGAP3, MBLAC2, TMEM254, TEP1, TOGARAM2, POLR1D, WBP4, ZNF561, PRDM1, RCOR1, KLHDC8B, DOCK4, SUZ12, RNF24, TMEM14B, ACVRL1, RRP12, SERBP1, TNNI2, GM2A, PFKFB4, CCL17, MOB3B, CCL8, RAB12, CXorf65, ITGA7, ZNF100, DPY19L4, SCAI, TTC1, HLA-DPA1, TBC1D4, GLIPR2, OAS1, MIGA1, CTSF, LAMTOR4, DUSP5, TIMP1, OLR1, UBQLNL, RPTOR, TSC22D3, PLEKHO1, EIF4G2, TIFAB, DENND4B, TMX1, APOBEC3D, DDX10, DIAPH2, KDM4B, APOBEC3B, PSMB2, CAB39L, ARHGAP17, MAGT1, SIGLEC5, KLF5, PLSCR2, TLR8, ADAMTS14, SNX13, IL10, TMBIM4, ATP2A3, FPR1, KCNQ1, EIF1B, LARS1, CCL5, SH3TC1, CRYL1, THRA, MED28, TNFSF15, PMAIP1, LILRB3, RAB34, TADA1, PRMT2, C3, TOMM7, SEMA7A, OTUD1, SIRT5, KARS1, ACSL5, NAIP, TERF1, ZNF37A, MID1IP1, RNF103, GBP5, IL2RG, H2BC13, BATF, LDHB, RAB13, C1QA, SFMBT1, STEAP4, MT2A, UBE2D1, TOPBP1, GCH1, C3AR1, PVRIG, FCRL2, PHPT1, ABTB3, KLHL24, LRFN4, CES1, DLG5, RABL2A, CLIC4, CASZ1, IPPK, FOXK2, PSMB10, RARA, EXOSC4, PTGER2, MARF1, ETS2, CDC50B, KIAA0232, LYN, WDR26, XKR3, SRSF3, SARNP, C16orf54, ZC3H14, ZMYM6, ITM2A, RIPK2, EZH2, FANCA, CTSH, NCOA7, RPP25L, C1GALT1C1, IL2, NOTCH3, ZNF728, UBA3, RIMKLB, DUT, ABCA7, XRN1, AAR2, LAP3, INKA2, DSN1, RNF213, HORMAD1, MREG, TSPAN17, ANG, BAZ2B, B4GALT4, CX3CR1, LEPROTL1, ZNF12, SLC6A12, IDO2, IFNGR2, SWAP70, PTGIR, FOXP3, ZNF550, GLTP, CACNA1I, SNRNP27, GPATCH2L, N4BP2L1, HLA-DOB, XIAP, CAMK4, HTRA2, SLC25A19, SHFL, KDM6B, GLIPR1L2, INPP5D, KRT23, NHS, BEX3, LYPD5, PPM1D, TMEM50B, ARHGEF2, PLSCR1, ZNF200, DYNLT1, PHF11, KRTAP9-6, NAV3, FERRY3, GSR, ALG10B, CD74, MICA, C3orf38, ZNG1E, ASPHD2, ATP6AP2, POP5, MCOLN2, PCNP, ZNF81, SPATA2L, IL4I1, EPM2AIP1, VCPIP1, SMKR1, PIP4K2A, RTKN2, SLC8A1, LEP, MYLK4, CMTM3, UBE2Z, ZHX1-C8orf76, RNF125, FLT3LG, POLR1E, HCAR2, SMCO2, FAP, NAA50, RB1CC1, IRAK2, EMC2, CAST, IFITM1, IRF2, ZFAND3, SIRPB2, SQOR, PIM2, CARD6, CLPB, EIF3L, ABRAXAS1, SIRT1, MYD88, DBN1, S100A8, CD274, CMTR1, CMC2, CTSB, LPCAT1, PIM1, MGMT, SRSF8, CTSA, RILPL2, EEPD1, ZNF160, N4BP1, ACSL6, ASIC4, PRIMPOL, LEMD3, C5AR1, THEM4, HCAR3, NUPR1, HLA-DRB1, EFNB3, POLB, ABO, IL13RA1, IL1R2, FGF13, LAMP3, TLR5, IGSF9B, CCDC47, METAP2, ATF5, HSBP1, DPYD, TANC2, ADGRG5, TRIM26, CWC25, SP100, STK26, MT1A, BAK1, PCNX4, SYK, AFDN, CD276, GSE1, C1QB, CDC42, KCNN4, METRNL, ATOX1, CEP57, CD44, ARHGAP26, C21orf91, SPSB3, GNG10, RNPEPL1, ILK, TNF, LYSMD1, MRPS2, FAIM, MRPL14, KLC2, FAM209B, CCDC32, LRRC70, CCR3, ZNF518A, METTL25, TGFB1, PPP6R2, DGAT1, CTSC, TDP1, SIRT6, NFE2L3, NSDHL, FAS, SPATA21, NUCB1, BCL2, HMGN2, RBM20, TBK1, FTH1, ABCC3, RTN2, DCP2, SCO1, P2RX4, PSME1, ADI1, EIF4B, UPB1, WDR41, TCEA1, MCTS1, ZNF441, TM6SF1, TRIM5, CSTF3, EDEM2, ARAP3, ZNF793, COL18A1, PRDM2, PDLIM7, AHCTF1, FBP1, TUBE1, SLC4A7, CYB5R1, TMTC1, EXOSC8, ARL6IP5, RFX5, TRIQK, ELF4, ANKRD36, CNTN6, SCAMP1, SLC9A8, NELL2, RAB5IF, ARL14EP, IKZF4, ACSL1, CAMKK1, TRIM25, ERAP2, CNIH4, NUP62CL, PLA2G4C, MXD3, FCGRT, AP5B1, SAP25, PRR7, COLEC12, IL4R, PRMT2IP, GSDMD, CD84, AMPD3, SENP7, PITX3, C2orf69, SNX18, H2AC20, QPCTL, TRMT13, RPGRIP1, JARID2, PXMP4, ARFGEF1, C17orf107, EZH1, IL1B, FOSL2, SPRY2, LPIN2, MCRIP2, PRELID1, HLA-DRB5, TK1, GGT5, NDUFV3, NOP10, RGS14, CCL4L2, BCL11B, SLC40A1, ATG7, KLF3, FBXO15, FGR, MAPK1IP1L, CLK1, TP53RK, TDP2, PAF1, CD3G, CMTM6, NKG7, KLHL27, TCF7, ZNF575, SPATS2L, ATP7A, LY86, CRBN, ELAPOR1, SRSF11, CTSZ, PC, BST1, PPARG, NBR1, CH25H, MAPK14, MPPE1, RPIA, MT1B, INSIG1, MYBPC3, TMEM42, MTHFD1, TIFA, HADH, TRIM13, CLEC6A, HLA-A, PROC, SDF2L1, RPS4Y2, ZCCHC8, TUBB6, RASSF1, SPP1, SLC12A9, CNNM3, DHRS12, CMTR2, CLEC4G, GIT2, POMT2, CXorf38, RER1, GBP4, PPA1, PYCR2, CDC42EP2, FABP5, GZMA, FBLN5, TREML2, ING3, SYNE1, DDX21, PIK3R1, VNN2, NLRX1, S100Z, SATB1, UQCRC2, ZNF350, CALHM6, ZNF729, SLC17A5, CXCL2, SLC39A8, VCAN, MRPL9, TC2N, ZNF197, CLEC2D, SH3RF1, LILRB4, PCOLCE2, PALLD, SLC71A1, ACP5, RABEP1, TRMT5, TMEM245, AK2, PCMTD2, PPP2R3C, ATP10B, TMEM145, RELA, OTULIN, VASP, NADK, MTSS1, AK6, HECW2, PDK4, SMS, TBXAS1, NRSN2, PRAF2, HDIP1, DCUN1D3, SLC11A2, H2BC12, PSMA5, TNFRSF10B, PABPC4, IFI44, TKT, FZD2, AFG1L, TEPSIN, ITGA6, ZNF451, RCBTB2, PIP4P1, NUP35, IL1RN, BBS10, ATP8A1, CCDC174, EBAG9, SLC31A2, OSER1, SPON2, SF1, ADORA2B, COQ8A, SEC24D, C1GALT1, RBKS, RBM39, C2, BCL3, IRAG1, RILP, ITPKC, MTRES1, SRXN1, SACS, GPR160, SLC19A2, CELA1, HLA-G, GLT1D1, LACTB, GPX3, CIBAR1, SSR1, AHCYL1, SCML4, ANKRD13D, SNN, RGS16, TMEM71, PSMA3, IER2, ITPRIPL2, FRAT2, SAMD9, FCGR2A, ZNF558, TRAF2, CIITA, CYP20A1, TNFAIP2, NCBP3, ANKRD36B, RBMX, SYNJ2, PRKACB, CALCOCO2, FUOM, UBE2L6, THAP6, GLB1L, CMPK2, USE1, KIF5B, PARP2, OSTF1, TAP1, RHOC, ZNF493, TGFBR2, ELP4, TLR2, MFF, IL7R, TMEM106B, HLA-DRA, DGUOK, ST3GAL6, KRT10, GLIPR1, SNX20
